Paper: PMC9990218
Gene lists read by software from the paper's tables and supplementary files (Rummagene). Names were converted to human gene symbols, whatever the organism studied; row order is not kept.

Column: 12885_2023_10624_MOESM3_ESM.docx-0-Genomic_Feature
Caption: Supplementary Material 3 Estimated effect and significance for the association analysis between genomic aberrations and the genomic-wide load of gene copy number alterations
Genes (5): PTPN11, SETD2, NF2, TSC2, TP53

Column: 12885_2023_10624_MOESM1_ESM.docx-0-Unnamed_0
Caption: Supplementary Material 1 Mutations identified utilising the Illumina TSO500 NGS panel across all tumours sequenced. Patients labelled A-J. Mutation identified (Y). Mutation not identified (N)
Genes (25): DNMT3B, POLE, LRP1B, ERCC1, SPTA1, CDK12, PIK3CA, IRF4, ABRAXAS1, NKX3-1, MST1, TSC2, TRAF7, GEN1, PNRC1, NF1, IFNGR1, SLX4, SF3B1, PIK3C2B, PTPN11, CREBBP, TP53, LATS2, SETD2
